Paper: PMC3178825
Source: Rummagene, which extracts columns of genes from supplementary tables. Genes are given as human symbols even where the study used another organism, and not in the table's order.

Column: aair-3-265-s003.xls-P_0_001_fc2-Red_font
Caption: involved in asthma development. Our complete results are presented in Supplementary Table S3 (see **additional file 3**)  Additional file 3
Genes (53): AP2A2, NCK1, MICU1, PTPN12, TCEAL1, FGFRL1, RNF32, LSP1, RPE, MRPL24, DCP1B, TIE1, IFT140, MALT1, GTF2H2, TRIM37, SPRING1, MTMR12, CCT5, C6orf47, MBD3, AIFM2, EIF2B3, RUFY3, TNFRSF10C, RCC1, RRAS2, GATAD2A, SAP130, MLYCD, GRK6, HYAL1, VPS13C, WDR77, PPP1R15A, TADA1, SLC25A1, RELA, ERBB2, SSUH2, CFTR, NT5M, NEK9, POLR3B, XPO1, CORO1A, MGAT4A, ATP2B4, DDX17, BARX2, MOS, KIF12, DUSP18

Column: aair-3-265-s003.xls-P_0_001_fc2-Unnamed_3
Caption: involved in asthma development. Our complete results are presented in Supplementary Table S3 (see **additional file 3**)  Additional file 3
Genes (163): LAT2, TM9SF1, CTSZ, GART, KLHL20, PTPN12, SASH3, DLG1, B3GNT2, DYNLL2, OR3A2, SEC14L2, FUT8, FGFRL1, PAF1, CLIP4, GPSM2, AIFM2, MTHFS, TOMM40, GRB14, FAR2, FOXD3, KLC1, TVP23B, PSMD4, PRKRIP1, CCT5, YPEL1, SPACA4, GRK5, COMMD9, FOXP2, NOX5, GDAP1, RELB, UEVLD, PCDHGC5, RNASEH2A, NT5M, SOD3, RPE, CD82, TNFRSF10C, LDAF1, TMEM9, SAP130, ABCC11, MRPL24, BARX2, SIDT1, PITPNM2, VPS45, H2BC12L, TRPM4, HCN2, SUSD3, FOXRED1, BAIAP2, SCIN, RFX3, COX16, CUL2, ANK1, RCC1, ETV7, SHMT1, CHRNG, FCF1, FBXO24, ZNF112, SPAG8, CSRP2, PLEK2, GSTM2, HYAL1, C6orf47, MRPL19, TCEAL1, PRR7, CARF, MTOR, TGM5, MAGEA10, CSTF1, CFTR, CENPB, TMEM51, KPNA5, SPTLC1, STAT1, IFT52, SLC9D1, ITIH5, RPS6KL1, DGLUCY, IKBKG, SNRPD1, SAMD8, SLC30A2, AQP5, CD99L2, XPO1, POLR3B, LRRIQ3, DDX39A, MYT1, MIPEP, FCGBP, GDPD5, VPS13C, IRF6, RBM4B, AAAS, B4GALT2, TRIM37, C17orf75, MGAT4A, PTGES3, RELA, PRADC1, KIF12, SCARF1, CCNL2, B3GNT7, MICU1, ABLIM2, HOMER3, HYDIN, LMAN1, PRND, HIF1AN, ELOF1, HACD3, IFT140, MCAM, MBD3, CXCL3, RHBDF1, WNT11, POLR3K, DRC2, NRP1, JADE3, TRIM59, SLC1A3, SPRING1, STATH, MCM3, IMMP1L, STARD13, DCP1B, WDR77, PRKAA2, GPN1, TAB1, GNG12, PNMA5, GBA2, RFK, GOPC, ABRA, MAPKAPK5

Column: aair-3-265-s001.xls-S-Table1-Unnamed_2
Caption: in expression in the asthmatics compared with the normal controls (see Table S1 in **additional file 1**)  Additional file 1
Genes (170): PAF1, SEC14L2, COX16, TIE1, FUT8, ABR, PCDHGC5, TRPM4, ALG14, AAAS, BMP5, ZNF180, ADRB3, ABRA, LSP1, DGLUCY, LRRIQ3, MTMR12, ITIH5, MGAT4A, HIF1AN, TRIM37, ZBTB14, CENPB, XPO1, CD82, MIPEP, IRF6, SASH3, CCT5, RRAS2, STARD13, ETV7, SNRPD1, NME8, CTSZ, FCGBP, SHMT1, NRP1, PTPN12, TCEAL1, SOD3, SAP130, HOMER3, CCNC, ERBB2, KLC1, IGFBP7, DYNLL2, CXCL3, RNF44, ELOF1, BAIAP2, IFT140, CLCA4, FAR2, ZNF112, GBA2, ANK1, UEVLD, OR3A2, PSMD4, SPTLC1, RFX3, DRC2, BCL3, RHBDF1, C6orf47, RPL26, WDR77, GPSM2, VPS45, FOXP2, RFK, CFTR, MBD3, IKBKG, PLEK2, KIF12, RELA, LDAF1, GRK5, XAB2, AIPL1, GNG12, POLR3B, ZNF71, ABCC11, NR5A2, SPACA4, DLG1, TMEM9, MALT1, CRELD1, FBXO24, XIAP, WNT9A, FOXN2, GOPC, RPE, MAPKAPK5, MYT1, GRB14, CHRNB2, CHRNG, RAB27B, IMMP1L, EHD2, MCM3, KAT6B, JADE3, LAT2, ABLIM2, TOMM40, TVP23B, MRPL24, EDNRB, DCP1B, WSB2, HACD3, CCT6B, DLEC1, CSTF1, KLHL20, IFT52, MRPL19, NOX5, SUSD3, PTGES3, GART, SIDT1, NT5M, MEPE, PGLYRP1, CD40, LMAN1, H2BC12L, SCIN, GPN1, TM9SF1, UBTF, SLC1A3, GDAP1, TGM5, KITLG, SPAG8, SCARF1, HYAL1, CLIP4, SFSWAP, TNFRSF10C, GNB5, B3GNT7, DDX17, STK31, RCC1, FGFRL1, GSTM2, PITPNM2, FOXD3, RELB, GDPD5, MTOR, NCK1, PNMA5, PRKAA2, CCNL2, SPRING1, SAMD8, FOXRED1
